Paper: PMC12619391
Gene lists read by software from the paper's tables and supplementary files (Rummagene). Names were converted to human gene symbols, whatever the organism studied; row order is not kept.

Column: 13148_2025_2005_MOESM1_ESM.xlsx-Supplementary_Table_4-Gene
Genes (12): TFG, TLR4, DHFR, ZNF333, ECHDC2, SCP2, FAM151B, ITGAX, PPP2R3C, DYNLT5, ZNF200, ZNF589

Column: 13148_2025_2005_MOESM1_ESM.xlsx-Supplementary_Table_5-Gene
Genes (7): CENPV, VPS28, PNPLA7, DHX32, HSD17B13, ZNF333, RNF112

Column: 13148_2025_2005_MOESM1_ESM.xlsx-Supplementary_Table_6-Gene
Genes (11): SELL, EPHB4, TOP3B, TEC, PPM1F, NEDD1, HOXB3, HOXB2, DYNLT5, EXO5, YPEL3

Column: 13148_2025_2005_MOESM1_ESM.xlsx-Supplementary_Table_7-Gene
Genes (11): USP22, TBKBP1, TRIM38, PGAP6, SCFD1, HLCS, MPHOSPH6, ABCC5, TJP2, SMPD2, BIN3

Column: 13148_2025_2005_MOESM1_ESM.xlsx-Supplementary_Table_8-Gene; 13148_2025_2005_MOESM1_ESM.xlsx-Supplementary_Table_8-probeID; 13148_2025_2005_MOESM1_ESM.xlsx-Supplementary_Table_8-gene_id
Genes (16): FAM151B, RNF112, VPS28, PPP2R3C, DHFR, DHX32, ZNF589, CENPV, ZNF333, TLR4, TFG, SCP2, HSD17B13, ECHDC2, ITGAX, ZNF200

Column: 13148_2025_2005_MOESM1_ESM.xlsx-Supplementary_Table_9-Gene; 13148_2025_2005_MOESM1_ESM.xlsx-Supplementary_Table_9-probeID; 13148_2025_2005_MOESM1_ESM.xlsx-Supplementary_Table_9-gene_id
Genes (10): TOP3B, EXO5, NEDD1, TEC, YPEL3, SELL, HOXB3, PPM1F, EPHB4, HOXB2

Column: 13148_2025_2005_MOESM1_ESM.xlsx-Supplementary_Table_10-Gene; 13148_2025_2005_MOESM1_ESM.xlsx-Supplementary_Table_10-probeID; 13148_2025_2005_MOESM1_ESM.xlsx-Supplementary_Table_10-gene_id; 13148_2025_2005_MOESM1_ESM.xlsx-Supplementary_Table_11-Gene; 13148_2025_2005_MOESM1_ESM.xlsx-Supplementary_Table_11-probeID; and 1 more
Genes (10): USP22, HLCS, TRIM38, ABCC5, TBKBP1, TJP2, MPHOSPH6, BIN3, SCFD1, SMPD2
